Paper: PMC11064255
Source: Rummagene, which extracts columns of genes from supplementary tables. Genes are given as human symbols even where the study used another organism, and not in the table's order.

Column: jcav15p3034s1.pdf-1-Antibody
Genes (7): CD274, CHMP2A, EZR, HPCAL1, HSP90B1, NHERF1, RCN1
